Paper: PMC4485857
Source: Rummagene, which extracts columns of genes from supplementary tables. Genes are given as human symbols even where the study used another organism, and not in the table's order.

Column: 13071_2015_957_MOESM1_ESM.docx-0-Gene
Genes (14): USP30 USP16 USP22 USP14 USP15 USP48 USP24 USP39 USP8 USP46 USP10 USP20 USP7 USP2

Column: 13071_2015_957_MOESM1_ESM.docx-1-USP; 13071_2015_Article_957.nxml--USP
Caption: mansoni predicted genes and their related ESTs (Expressed Sequence Tag) from S. japonicum in NCB**I**  Putative ubiquitin-specific proteases in S. mansoniUSP2USP5USP7USP8USP9xUSP10USP14USP15USP16USP20USP22USP24USP30USP36-42USP39USP46USP48USP49-44
Genes (15): USP24 USP16 USP39 USP48 USP22 USP15 USP10 USP46 USP20 USP7 USP5 USP8 USP2 USP30 USP14
